Source: Rummagene, which extracts columns of genes from supplementary tables. Genes are given as human symbols even where the study used another organism, and not in the table's order.

Genes (7): CACNA1C CDKL5 DISC1 FMR1 GFAP MECP2 TRPC6
Column: 13238_2019_Article_638.nxml--Genetic_variants
Caption: iPSC technology has opened the field to new discoveries in neuropsychiatric diseases (see Table **1**)  Selected studies investigating neuropsychiatric disorders using hiPSCs from patientsMECP2CDKL5TRPC6Idiopathic16p11.2 deletion/ 16p11.2 duplicationCACNA1CFMR115q11.2 microdeletion22q11 deletionDISC122q11.2 microdeletionGFAP22q13 deletion

Paper: PMC6949328
